Paper: PMC4661509
Source: Rummagene, which extracts columns of genes from supplementary tables. Genes are given as human symbols even where the study used another organism, and not in the table's order.

Column: main.nxml--Involved_genes
Caption: number of candidate genes has been investigated through association studies, with controversial results [see **Table 2**]  Common variants in polygenic diseases. For details see the textMTHFRACEAGTProthrombin geneFibrinogen geneFVPAI-1 (SERPINE1)APOEPON1MMP-3EAAT2
Genes (9): NOTCH3, HTRA1, TREX1, COL4A1, COL3A1, CACNA1A, FBN1, ABCC6, ADA2

Column: main.nxml--Gene
Genes (7): APOE, ACE, AGT, MTHFR, PON1, SLC1A2, MMP3
